Paper: PMC10906808
Source: Rummagene, which extracts columns of genes from supplementary tables. Genes are given as human symbols even where the study used another organism, and not in the table's order.

Column: MCO2-5-e471-s001.docx-1-The_gene_list
Genes (38): C1QA, C1QB, C1QC, CD2, CD247, CD48, CD52, CD53, CTSS, FCER1G, FCRL3, GBP1, GBP2, GBP3, GBP4, GBP5, GFI1, IFI44, IFI44L, IFI6, IL12RB2, ISG15, LCK, LY9, MCOLN2, MNDA, PIK3CD, PLA2G2D, PLEKHO1, PTPN22, PYHIN1, SLAMF1, SLAMF6, SLAMF7, SLAMF8, TNFRSF1B, TNFRSF9, VCAM1

Column: MCO2-5-e471-s001.docx-1-The_gene_list_1
Genes (38): ARHGAP15, ARHGAP25, CCDC141, CCR5, CCR8, CD80, CD86, CD8A, CMPK2, CR1L, CTLA4, CXCR6, CYTIP, DOCK10, EOMES, FASLG, GNLY, ICOS, IFIH1, LAX1, PDCD1, PLA1A, PLEK, PTPRC, RGS1, RSAD2, SLC8A1, SP110, SP140, STAT1, STAT4, TIGIT, TRAF3IP3, TRAT1, TTN, VAMP5, WIPF1, ZAP70

Column: MCO2-5-e471-s001.docx-1-The_gene_list_2
Genes (38): BTN2A2, BTN3A1, BTN3A2, BTN3A3, CD38, CD74, CLNK, CXCL10, CXCL11, CXCL13, CXCL9, DDX60, DOCK2, DTHD1, FDCSP, GPR171, GZMA, GZMK, HAVCR2, HERC5, HERC6, HLA-A, HLA-B, HLA-C, HLA-E, IRF1, ITK, JAKMIP1, LAMP3, LAP3, LCP2, LTB, PARP14, PARP15, PARP9, RTP4, SERPINB9, TNIP3

Column: MCO2-5-e471-s001.docx-1-The_gene_list_3
Genes (38): ADAMDEC1, AIF1, AOAH, CD274, DOK2, ETV7, FGD2, FGL2, GIMAP2, GIMAP4, GIMAP7, HLA-DMA, HLA-DMB, HLA-DOB, HLA-DPA1, HLA-DPB1, HLA-DQA2, HLA-DQB2, HLA-DRA, HLA-DRB1, IDO1, MYO1G, NCF1, PDCD1LG2, PSMB8, PSMB9, RIGI, SAMD3, SAMD9L, SLA, TAGAP, TAP1, TAP2, TFEC, THEMIS, TLR7, TMEM176B, TOX

Column: MCO2-5-e471-s001.docx-1-The_gene_list_4
Genes (37): APBB1IP, BIRC3, CARD16, CCL19, CCL21, CD3D, CD3E, CD3G, CD5, CD6, CRTAM, CTSW, FERMT3, IFIT1, IFIT2, IFIT3, IFITM1, IL10RA, IL2RA, MPEG1, MS4A1, MS4A6A, MYO7A, OR56B1, PIK3AP1, PRF1, PRKCQ, PTPRCAP, RASSF4, SFMBT2, SPI1, SPOCK2, SUSD3, TRAF1, TRIM22, UBE2L6, WDFY4

Column: MCO2-5-e471-s001.docx-1-The_gene_list_5
Genes (38): ARHGAP9, B2M, BIN2, C3AR1, CD27, CD4, CIITA, CLEC7A, CMKLR1, EPSTI1, GPR65, GZMB, GZMH, HAPLN3, IFNG, IGSF6, IL32, ISG20, ITGB7, KLRC1, KLRC2, KLRC3, KLRC4, KLRK1, LAG3, LCP1, LYZ, NCKAP1L, NLRC3, OAS2, OASL, PLXNC1, PSTPIP1, RASGRP1, SELPLG, SLC7A7, TNFSF13B, WARS1

Column: MCO2-5-e471-s001.docx-1-The_gene_list_6
Genes (38): ACAP1, ARRDC5, CCL4, CCL5, CD226, CD7, CORO1A, CST7, EVI2B, FMNL1, GP1BA, HCK, ICAM1, IFI30, IFI35, IL12RB1, IL21R, IRF8, ITGAE, ITGAL, JAK3, LGALS9, MYO1F, NLRC5, PPP1R16B, PSMB10, RASAL3, RGS9, SAMHD1, SECTM1, SIRPG, SLA2, SLFN11, SLFN12L, TMC8, VAV1, XAF1, ZBP1

Column: MCO2-5-e471-s001.docx-1-The_gene_list_7
Genes (28): APOBEC3D, APOBEC3G, APOL3, APOL6, CD37, CSF2RB, CYTH4, FPR3, HCST, IGLL5, IL2RB, IL4I1, ITGB2, KLHDC7B, LGALS2, LILRB4, MAP4K1, MX1, NCR1, NKG7, PARVG, RAC2, SAMSN1, SIGLEC10, TYMP, TYROBP, UBASH3A, USP18
